Paper: PMC3121118
Source: Rummagene, which extracts columns of genes from supplementary tables. Genes are given as human symbols even where the study used another organism, and not in the table's order.

Column: 1752-0509-5-S1-S2-S2.xls-TableS2-Gene1
Caption: Among 8**2**  Additional file 2 TableS2Functional similarities for plus and minus genes within annotated bi-directional gene pairs  Click here for file
Genes (384): AAMP, ABCG5, ABHD14B, ACACA, ACAD11, ACD, ADAMTS4, AGPAT1, AK9, AKT1S1, ALG12, ALG2, ALG3, ALYREF, ANAPC13, ANKRA2, AP3M1, AP4B1, APBB3, AREL1, ARFIP2, ARFRP1, ARHGAP1, ARID4B, ARL3, ARPC5, ASTE1, ATG12, ATG3, ATG9A, ATP5F1A, ATP5MK, ATP5PD, ATP6V1D, ATP7B, AURKA, BAG1, BAP1, BCAP31, BOP1, BRAP, BRD8, BRF1, CASKIN2, CASP3, CBX5, CCHCR1, CCT6B, CDC26, CDCA3, CDCA5, CEBPZ, CENPK, CEP170, CEP76, CERT1, CETN2, CHCHD4, CHDH, CHEK2, CHTF8, CIAPIN1, CNOT7, COG4, COG8, COL4A1, COL4A4, COL4A6, COPS2, COQ8B, COX11, CRAT, CRYAB, CRYZL1, CWC15, CYB5R5, CYP39A1, DALRD3, DCUN1D3, DDT, DDX51, DERL2, DHFR2, DHX29, DIDO1, DMGDH, DNAJC30, DOCK4, DPH3, DPM1, DUSP15, DZANK1, EEF1D, EIF2B1, EIF2B4, EMC8, ENTR1, EPM2AIP1, ERCC8, ERG28, ERP44, ESF1, EXD1, EXD3, EXOC8, EXOSC1, EXOSC5, FANCB, FASTKD3, FAU, FBXO15, FBXO2, FBXW5, FGD6, FIZ1, G6PD, GALNS, GART, GFM2, GGA3, GLA, GLB1L, GPANK1, GPATCH2, GPC2, GYS1, H2AC1, H2AC14, H2AC25, H2BC11, H2BC12, H2BC21, HACL1, HADHA, HAGH, HARS1, HAUS8, HECTD3, HIPK2, HIRA, HNRNPA2B1, HNRNPDL, HNRNPK, HSF2BP, HSPD1, HYCC2, IDH3G, IFT80, IKBIP, IKZF5, IMMP1L, INCA1, INTS11, INTS7, INTS9, ITGB1BP1, KARS1, KCTD10, KIF18A, KIF24, KIN, KRTCAP2, L2HGDH, LANCL1, LIG4, LMF2, LPXN, LRCH4, LRRC41, LSM1, LSM7, LYAR, LYRM4, LYSMD1, MAN2B1, MAP4K5, MBD4, MBLAC2, MBOAT7, MBTD1, MCEE, MCM7, MDH1B, MEA1, MED20, MED22, METTL1, MGAT4B, MIPEP, MITD1, MMAB, MMUT, MPC2, MRM2, MRPL13, MRPL2, MRPL21, MRPL27, MRPL46, MRPL47, MRPL50, MRPL51, MRPS34, MST1, MTHFR, MYO19, MYO9A, NAA50, NAIF1, NCAPD3, NDUFA11, NDUFA2, NDUFA7, NDUFB1, NDUFB11, NDUFS1, NEDD8, NGLY1, NOP14, NPAT, NPC2, NSL1, NSUN2, NTHL1, NUDCD2, NUDT21, NUDT6, NUMA1, NUP98, OIP5, ORC1, OSGEP, P3H4, PAF1, PALB2, PBRM1, PCNA, PDZD11, PFDN2, PGAP3, PHB2, PHF5A, PI4KA, PIGF, PLCZ1, PMEL, PMS2, POLE, POLR1A, POLR3K, POMT2, PPAT, PPIL3, PPIL6, PPP1R10, PPP2R3C, PRKDC, PSMA1, PSMA2, PSMA7, PSMD10, PSME2, PSPH, PTRH2, PURG, PUS7L, RAB24, RAB2B, RABL3, RAD1, RANBP10, RARS2, RBKS, RCHY1, RECQL, RECQL5, RETSAT, RFNG, RIDA, RPL12, RPL18, RPL36AL, RPL4, RPL9, RPS25, RPUSD1, RRP8, RRP9, RTN4IP1, SAFB2, SARNP, SARS2, SDF2, SDF4, SERP1, SGCE, SGSH, SHARPIN, SHC1, SHPK, SIRT2, SIRT3, SLC25A11, SLC39A6, SMC6, SMG6, SNCB, SNRNP40, SNRPD2, SREK1IP1, SRPRA, SRSF9, ST13, STX10, STX8, STYXL1, SUGP1, SYMPK, TAF1D, TAF5L, TAF9, TAP1, TATDN1, TDP2, TEX14, THBS3, THOC7, THYN1, TIGD1, TIGD4, TIMM17B, TIMM8B, TK1, TMEM186, TNXB, TOM1L2, TPMT, TRAK2, TRAPPC1, TRAPPC2, TRAPPC6A, TRIM35, TRIM50, TRIP12, TRMT5, TRMT6, TRUB2, TSGA10, TSPYL1, TSR1, TSSK6, TST, TUBD1, TXNL4B, U2AF1L4, UCHL5, UFD1, UROS, USP37, VIPAS39, VMA22, VPS35, VPS52, WASF1, WDR12, XPC, XPO5, XRRA1, YIPF3, YME1L1, YY1AP1, ZBTB25, ZBTB4, ZCRB1, ZDHHC3, ZFC3H1, ZFTRAF1, ZNF142, ZNF490, ZNF529, ZNF668, ZNF75D, ZNF829, ZSCAN32

Column: 1752-0509-5-S1-S2-S2.xls-TableS2-Gene2
Caption: Among 8**2**  Additional file 2 TableS2Functional similarities for plus and minus genes within annotated bi-directional gene pairs  Click here for file
Genes (383): ABCD1, ABCG8, ABHD13, ABHD14A, ACAD10, ACAD8, ACADSB, ACO2, ACOT13, ADK, AFG2A, AFMID, AHSA1, AIMP2, ALG11, ANAPC11, ANKZF1, AP3S1, AP4M1, APAF1, APEX1, ARFIP1, ATG4A, ATL1, ATM, ATP5F1C, ATP6V1A, ATXN7, B3GALT6, BABAM2, BAG4, BCCIP, BCKDHA, BCS1L, BHMT2, BKGD, BLOC1S3, BRIX1, BTBD6, BTD, BUD23, BYSL, C8G, CAPZA3, CARF, CBX3, CCT6A, CDC40, CDC45, CDK2, CDS2, CENPQ, CEP63, CFAP52, CHMP5, CHTF18, CKS1B, CLCN6, CNOT9, CNTROB, COL4A2, COL4A3, COL4A5, COQ4, COQ9, COX4I1, CPS1, CPSF2, CPSF3, CPTP, CRELD2, CRIPT, CSNK2B, CSTF1, CTNS, CWC27, DAP3, DCAF6, DCLRE1B, DCTN5, DHX38, DMAC2L, DRC3, DSE, DTL, DYNLL1, ECE2, EEF1AKMT3, EEF1B2, EIF2A, EIF2S1, EIF4E1B, EIF4E2, ELMOD3, ELP2, ELP4, EME1, EME2, EMG1, ENOPH1, ERBB2, EXOSC7, FAHD1, FARS2, FASTKD2, FBXO24, FBXO36, FBXO44, FCF1, FIG4, FKBP10, FKBP6, FOXA3, FOXRED1, GALK2, GEN1, GGPS1, GID8, GMPR2, GNL3, GOLT1B, GPS1, GRK4, GSTT2, GSTZ1, GTF2E1, GTF2H3, H2AC11, H2AC12, H2AC20, H2AC6, H2BC1, H2BC14, H2BC26, HADHB, HARS2, HAUS1, HMBOX1, HMMR, HNRNPA1, HNRNPH2, HSCB, HSF1, HSPB2, HSPE1, IER2, IFT122, IGHMBP2, IK, IKBKG, IL17RB, ILK, IMP4, INVS, IRAK4, ISCA2, ITPKC, ITSN1, KCTD2, KDM1B, KDM4D, KIF1C, KIF20A, KIF4A, KIFC2, KLC4, KLHDC3, LIAS, LIPT1, LRSAM1, LRTOMT, LSM3, LYRM1, MAF1, MASTL, MAU2, MCM4, MCM8, MDH2, MED29, METTL15, MGAT2, MIS12, MLH1, MOCS3, MOSPD2, MPHOSPH10, MPST, MRPL30, MRPL32, MRPL37, MRPL40, MRPL49, MRPS11, MRPS12, MRPS18B, MRPS7, MTBP, MTREX, MTRR, MTX1, MVK, MYO9B, NCAPD2, NCAPH2, NDUFA13, NDUFAF2, NDUFAF3, NDUFAF5, NDUFAF7, NDUFB3, NDUFB5, NDUFB9, NDUFS2, NEK11, NFKBIB, NIF3L1, NIP7, NIT1, NOC4L, NOXA1, NSA2, NSDHL, NSUN3, NUDT1, NUDT2, NUSAP1, OFD1, OGFOD1, ORC3, ORC6, ORMDL2, OXNAD1, OXSM, PAICS, PARD6A, PARP3, PDCD11, PDE3B, PEG10, PGAP2, PHF7, PIGW, PMM2, PMPCA, PNKD, POLH, POLK, POLR1C, POLR2A, POLR3F, POLR3G, POP1, PPHLN1, PPWD1, PQBP1, PRELID1, PRIMPOL, PRORP, PRPF38A, PRPF4, PSENEN, PSMB9, PSMD13, PSMG2, PTCD3, PTK2B, PTPA, PXMP2, QPCTL, QRSL1, RAD17, RAD51C, RBM10, RGL1, RMI1, RNF123, RNF167, RNF31, RNF5, RO60, RPL7A, RPS18, RPS28, RPS6KB1, RRP1B, RUVBL2, SAFB, SAP30BP, SCNM1, SDCCAG8, SDHD, SEC61B, SENP8, SF3B3, SFXN2, SGSM2, SLC25A25, SLC25A27, SLC26A11, SLC35A4, SLC35A5, SLC38A6, SMC4, SMPD2, SNAP29, SNRNP25, SNX17, SON, SPATA17, SPCS2, SPHK2, SPPL2B, SPRTN, SQSTM1, SRD5A1, SRR, SS18L1, SSR4, STAG3, STK16, STRADB, STXBP4, SUPT6H, TADA2A, TATDN3, TBC1D17, TBXAS1, TCF19, TERF2IP, THAP2, THAP6, TIGD5, TIMM10B, TIMM21, TMEM43, TOX4, TRAPPC2L, TRAPPC4, TRIM46, TSC2, TSEN34, TSEN54, TSNAXIP1, TTLL5, TTLL9, UBA5, UBE3B, UQCRH, URB2, UROD, USP5, UTP15, UTP18, UTP4, VEZT, VMAC, VMP1, VPS26B, VPS37A, WDR83, WHR1, WRN, XPNPEP3, ZBTB1, ZBTB49, ZCCHC17, ZDHHC16, ZFP91, ZFPL1, ZGPAT, ZNF174, ZNF189, ZNF277, ZNF382, ZNF408, ZNF449, ZNF524, ZNF568, ZNF646, ZNF791, ZNF830, ZWILCH

Column: 1752-0509-5-S1-S2-S3.xls-Sheet4-Unnamed_1
Caption: promoters relative to background uni-directional promoters. Based on the Jaspar PSSM information, we categorized 4**3**  Additional file 3 TableS3The enrichment of TFBS in bi-directional promoters relative to uni-directional promoters  Click here for file
Genes (62): AR, ARNT, BRCA1, CREB1, E2F1, ELF5, ELK1, ELK4, EN1, ESR1, ETS1, GABPA, HINFP, HLF, HNF4A, MAFB, MAX, MYB, MYCN, NFKB1, NFYA, NHLH1, NKX2-5, NKX3-1, NKX3-2, NOBOX, NR2F1, NR3C1, PAX2, PAX4, PAX5, PAX6, PBX1, PDX1, PPARG, PRRX2, REL, RELA, REST, RORA, RREB1, RUNX1, SOX17, SOX5, SOX9, SP1, SPI1, SPIB, SPZ1, SRF, SRY, STAT1, TBP, TEAD1, TFAP2A, TP53, USF1, YY1, ZEB1, ZNF143, ZNF354C, ZNF423

Column: 1752-0509-5-S1-S2-S3.xls-Sheet4-Unnamed_4
Genes (64): ARNT, ATF1, ATF2, ATF6, BACH2, CREB1, EGR1, EGR2, EGR3, EGR4, ELK1, EP300, ESR1, ETS1, GABPA, HMX3, HNF4A, HSF1, HSF2, IKZF1, IKZF2, KLF12, LGALS4, LHX1, MAX, MSC, MYCN, MYOG, MZF1, NF1, NFE2, NFE2L1, NFIL3, NFKB1, OR5I1, PATZ1, PAX3, PAX4, PAX5, PAX6, PPARA, REL, RELA, RFX1, RUNX1, SLC25A4, SOX9, SP1, SPZ1, SREBF1, STAT3, STAT4, STAT5A, STAT5B, TFAP2A, TFAP2C, TFAP4, TP53, XBP1, ZBTB6, ZIC1, ZIC2, ZIC3, ZNF143
